Paper: PMC11438770
Source: Rummagene, which extracts columns of genes from supplementary tables. Genes are given as human symbols even where the study used another organism, and not in the table's order.

Column: WJGO-16-3932.nxml-Table_1-Gene
Genes (6): MMP2, HMOX1, PTGS2, CCL2, IL6, MMP9
